Source: Rummagene, which extracts columns of genes from supplementary tables. Genes are given as human symbols even where the study used another organism, and not in the table's order.

Genes (139): PRR15 NPNT IFI6 GPR37 CHST12 PRAMEF2 EVPLL TCAF1 ZFP30 ABLIM2 CAMK2D FOXC1 FKBP9 STAT1 DLC1 CGB8 SPTSSB HCFC1R1 SLC16A6 PON3 FBN1 FN1 PTPRH ENC1 TMEM200A STN1 GJA1 IQCF3 SLC1A6 SNRPN ID3 NKX1-1 PKIB DZIP1 MICA PLXDC1 CXCL14 COLGALT2 PON2 ABCC3 POLD4 CDK2AP2 CRYL1 CCL11 ID1 ZNF850 MPZ G6PC1 CPT1A LIN7A PNMA8A DKK1 C10orf62 TFAP2C PDLIM5 GRIA3 TBX22 PHC2 ZNF599 TMC8 TIMP1 TMEM167B BMP6 SCG2 AREG EGR1 EIF4E1B TUBG2 MAGI1 VMO1 PIP4K2A SERPING1 TEX36 EXTL3 AMN1 CD24 TCEAL3 ENDOD1 HLA-DRB3 ALDH1L2 CPM PIWIL2 SLC7A10 CYP11B2 ZFP36 KLF2 SAMD5 GPC3 BSX ZFP36L1 KIAA0040 FBXW10B ITGA3 S100A10 OR2G3 ZNF44 AADACL2 NR4A2 ADAM32 EXD3 SAT1 NTF4 VGF ELOVL2 B4GALT6 ROPN1B ZNF675 NQO1 ARHGAP25 CRABP1 PDLIM3 MSX1 GYPE NDRG1 LIF PARM1 PLD1 FOS PDK4 RTL8C SLC4A5 HLA-DRA ZNF350 PDCD1 ACRV1 SLC25A4 ST8SIA2 TTLL13 ETV3L SERPINE1 EDEM2 RND2 SALL1 CD177 ENPP1 CACNA1G PMEL NUDT7 TMOD1
Column: 13059_2017_1331_MOESM2_ESM.xlsx-downregulated-GeneName
Caption: by microarray. We found 533 genes differentially expressed (P value < 0.01), of which **2**  shows the genes affected upon LINC-PINT overexpression. (XLSX 81 kb)

Genes (105): DDX18 SLC7A3 CCDC30 PRR32 EIF4G2 KRT40 SLC1A3 ADI1 RCHY1 SPATA46 TRIB3 H2BW1 IMMP1L ST7 OR52M1 ZNF487 TGM2 MALT1 SUPV3L1 BLTP3A TLR3 OR52R1 MARVELD3 SCD MYC DPPA3 H2AC4 OR1E2 TECTA DHRS3 ITK ZBTB2 AJUBA NUDT17 CIAO2A TIMM10 RNASE3 SLC16A9 CAPN6 AXIN2 PRAMEF12 PABPC1L2B DHCR7 KRTAP10-11 OR4X1 ANXA3 EI24 RGS2 ZNF292 METTL8 FRAS1 KLHL42 PHF14 KRT23 STC2 NFIB TBC1D30 H3C10 NYX EYA1 ABHD5 SLC7A5 STXBP6 OTOL1 WDR76 NXPE4 HTR7 OR51E2 MLKL WDR5 PRAMEF5 POU2F2 INSIG1 NETO2 GRHL2 CHAC1 CNTLN PRKCQ SLC44A5 CEMIP MTHFD1L EXOSC5 DPEP2 PDE3B TNS4 MECOM PBDC1 HCN1 LANCL2 TNFSF18 ZCCHC4 SESN2 SLC7A1 DIMT1 SRGAP1 ANO1 EHF RUNX2 IL17RB RAD54L DHX38 B3GALT1 PSAT1 SMIM13 CHCHD7
Column: 13059_2017_1331_MOESM2_ESM.xlsx-upregulated-GeneName
Caption: by microarray. We found 533 genes differentially expressed (P value < 0.01), of which **2**  shows the genes affected upon LINC-PINT overexpression. (XLSX 81 kb)

Paper: PMC5660458
